Paper: PMC6350402
Source: Rummagene, which extracts columns of genes from supplementary tables. Genes are given as human symbols even where the study used another organism, and not in the table's order.

Column: 12974_2019_1408_MOESM1_ESM.docx-0-Cytokine_Chemokine
Caption: (% CV) was checked; a plate was considered acceptable if the mean CV < **1**  Figure S1. Correlation between CXCL10 in placenta and embryo brain. Supplementary methods—Luminex assay details. Table S1. F values for ANOVAs (DOCX 168 kb)
Genes (14): CXCL9, CCL2, VEGFA, IL4, IL10, CCL3, CCL5, CXCL10, IL2, IL6, IL13, IL5, CXCL1, IL17A
